Paper: PMC7648448
Source: Rummagene, which extracts columns of genes from supplementary tables. Genes are given as human symbols even where the study used another organism, and not in the table's order.

Column: peerj-08-10249-s002.xls-Sheet1-13_DEGRGs_involved_in_the_construction_of_the_risk-scoring_model
Caption: and increased levels of HK3, AGRN, P4HA1, and ISG20 were associated with favorable prognosis (**Table S2**)  13 DGRGs involved in the construction of the risk-scoring model  Click here for additional data file
Genes (13): AGRN, ALDH3B1, B3GNT3, COPB2, G6PD, HK3, ISG20, NUP155, P4HA1, P4HA2, PGK1, PMM2, SDC1
